Paper: PMC13558157
Source: Rummagene, which extracts columns of genes from supplementary tables. Genes are given as human symbols even where the study used another organism, and not in the table's order.

Column: v1.xml-Table_2-Participant_code
Genes (14): KRT1 KRT10 KRT14 KRT15 KRT16 KRT17 KRT18 KRT19 KRT20 KRT3 KRT4 KRT5 KRT7 KRT9
